Gene lists read by software from the paper's tables and supplementary files (Rummagene). Names were converted to human gene symbols, whatever the organism studied; row order is not kept.

Genes (6): FADS2, FAS, LPL, SCAP, SCD, SREBF1
Column: foods-11-04061.nxml--Winter_Ration_W
Caption: 3.5. Lipid-Related Gene Expression (**Table 7**)  Gene expression 1,2 in longissimus muscle of beef heifersDuration of Supplementation (Weeks D)FADS2FASLPLPPARαPPARγSCAPSCDSREBP1

Paper: PMC9778207
